Paper: PMC10713536
Source: Rummagene, which extracts columns of genes from supplementary tables. Genes are given as human symbols even where the study used another organism, and not in the table's order.

Column: 41598_2023_Article_49496.nxml--Gene
Caption: The heritability estimate for total calcium concentration in the first **2**  Most significant variants and candidate genes associated with three alternative postpartum blood calcium concentration traitsSREBP1GCNPFFR2ADAMTS3CXCL8KCNK13NDFIP2PRORPIL12RB2DENND1ACAB39LFNDC3AJPH3CA5ABANPIRX3CCDC186SYNCRIPSNX14
Genes (19): SYNCRIP, CA5A, JPH3, ADAMTS3, IRX3, CCDC186, CAB39L, FNDC3A, CXCL8, BANP, SNX14, PRORP, NPFFR2, KCNK13, GC, NDFIP2, SREBF1, DENND1A, IL12RB2
